Source: Rummagene, which extracts columns of genes from supplementary tables. Genes are given as human symbols even where the study used another organism, and not in the table's order.

Genes (7): CD36, FABP3, FLT1, IL6R, LPAR3, PGF, PPARG
Column: VMS3-7-156-s001.docx-0-Gene
Caption: Reagent Kit (Takara, Kusatsu, Japan). The primers used for qRT‐PCR are listed in Table **S1**  Supplementary Material  Click here for additional data file

Paper: PMC7840200
